Paper: PMC5794751
Source: Rummagene, which extracts columns of genes from supplementary tables. Genes are given as human symbols even where the study used another organism, and not in the table's order.

Column: 41598_2018_20476_MOESM7_ESM.xlsx-Supplementary_Table_S10-Unnamed_0
Caption: in the form of mean normalised gene count can be found as Supplementary Table **S10**  Supplementary Table S10
Genes (33): CCDC57, GSS, ASIP, NECAB3, EDEM2, ACSS2, PXMP4, EIF6, DYNLRB1, EIF2S2, MMP24, AACS, AHCY, ZNF341, CBFA2T2, MYH7B, BRI3BP, RALY, FASN, GLT6D1, PROCR, SACK1C, TRPC4AP, PIGU, ITCH, TP53INP2, MAP1LC3A, UQCC1, CHMP4B, PAEP, E2F1, GGT7, NCOA6
